Paper: PMC11367768
Gene lists read by software from the paper's tables and supplementary files (Rummagene). Names were converted to human gene symbols, whatever the organism studied; row order is not kept.

Column: 12943_2024_2093_MOESM2_ESM.xlsx-Table_S5-Genes_overlapped_to_the_peak
Genes (27): GNG7, ZBTB7C, MARCHF4, LAMA2, ANXA2, BICC1, FRS2, MMP9, AKNAD1, TMEM132B, AKAP12, LOC105377864, FAM117B, MAML2, CHKA, SLC14A2, KLHL29, IRS2, DMGDH, KLHL31, SPINK1, SCIN, BEST4, FILIP1, ZBTB16, LTBP1, LRMDA

Column: 12943_2024_2093_MOESM2_ESM.xlsx-Table_S5-Genes_closest_to_the_peak
Genes (6): SFRP5, TPM1, CHRNA4, CYP4F3, OR2Z1, SCYGR5

Column: 12943_2024_2093_MOESM2_ESM.xlsx-Table_S6-Genes
Genes (33): PPARA, BCL2, HERPUD1, FN1, CD44, VEGFA, NRARP, LGR5, CDKN1A, SP5, CTNNB1, MYC, PPARG, CCND1, HEY1, MT-CO2, HOXA5, BIRC7, PDK1, CCND3, AXIN2, HNF1A, SLC16A1, MMP7, BIRC5, MYCN, HES1, ABCB1, GATA2, PMP22, SMYD3, MKI67, ERBB2

Column: 12943_2024_2093_MOESM2_ESM.xlsx-Table_S8-Unnamed_1
Genes (27): MYBL2, BMPR2, CDT1, ATP5MC1, FAT4, PLXDC2, SPAG4, SYNGR3, KCTD12, DPYSL2, CD302, FRY, CCSER2, H3C10, SAPCD2, UTRN, EEF1AKMT4, CDC20, HMCN1, FOXN3, CTSO, EPOP, SYNE1, PSMB3, LTBP2, CENPA, UBE2S

Column: 12943_2024_2093_MOESM2_ESM.xlsx-Table_S10-Gene_symbol
Genes (5): FAT4, HMCN1, UTRN, CD302, FOXN3

Column: 12943_2024_2093_MOESM2_ESM.xlsx-Table_S11-Gene_name
Genes (712): CDT1, SLC12A8, UNG, INMT, AP1S2, CITED4, S100A14, PFKFB3, BHLHA15, EPN3, ACSS3, WNT10B, CENPA, CST6, PLEKHG4B, HAS2, ARL4D, KLF9, PPARD, EPB41L2, PALD1, NCOR2, CD93, MSRB3, KLHL35, RNFT2, ANXA8, UBE3B, ITGA9, SYNGR3, ADAP1, RHOJ, CYP2E1, ALYREF, MZT2A, STC2, SMG1, COL7A1, CFAP300, MAMDC4, ACKR2, AJM1, RGS5, FAM20C, VMP1, ZNF414, EDNRB, LIFR, CFAP68, CD164, ABCC2, YIF1B, NECAB3, MAP6, INF2, SNRPB, PPP1R14B, PLOD2, IGLL5, FOS, LRRFIP1, ABHD17A, ASCL2, VPS13C, PALMD, LDB2, CALHM6, VCP, TOMM40, CDCA5, CXCL9, GATA6, PPP4C, FKBP14, SLIT2, AKR1C3, SLC7A11, E2F1, TFPI, PDK4, PVR, MND1, NPTX1, SDS, IER5L, SLC2A1, SERF2, STMN1, ANKRD44, BMP2, ITGA11, NBEAL1, RPS24, CEP68, TCF21, UACA, GGCX, LRRC70, SYNE1, NECTIN1, CCL20, CEL, TOMM5, FAM156B, STEAP4, SLC9D1, FASN, FAM114A1, SPOPL, FMO5, KPNA2, PLN, SLC6A8, CYSRT1, ZMAT1, WDR86, NTN1, CCNA2, CHLSN, TIA1, COXFA4L3, S100A16, NXPH3, CUL7, PML, LAMA5, MYO1D, NKD1, MKNK2, REV3L, MELTF, RILPL1, PYGB, PBLD, FBXO2, FKBP11, CRYAB, FAM120A, DBH, ECEL1, SLC51A, LOC105378148, LRR1, CCDC87, PLK1, MROH6, TMEM179B, BCAN, MYLK, SOX7, MAFG, PDE5A, POP7, LOC124900641, RDH13, GAMT, GPRIN1, ATG9B, SPTLC1, RGCC, MORN1, IDUA, ARHGAP11B, LOC124903698, MACF1, LOC107987020, LRRC46, SELE, SLIT3, ALOX15, RARRES1, CYFIP1, KCTD12, CDH6, TAF12, ID4, CD34, GINS2, C7, SHC1, EIF4EBP1, MTA1, NONO, SOX15, SLC39A8, KYNU, CDC20, LOC107987171, GPR37, S100A9, GPC2, DDX11, PPIL6, HGF, SLC3A2, AHNAK2, ZNF577, RHOD, FRYL, B3GALT2, GYPE, FOXP1, NUPR1, UFD1, EEF1AKMT4, ITGAL, RTKN2, FLOT1, RNF213, MRC1, CCL14, KRT18, TMEM184A, FGFRL1, PRDX5, H3C10, CA2, TMED3, HSF1, PBX1, F8, DOK6, DPAGT1, BCAP31, LPL, RPL18, CYBA, TESMIN, CCNL1, IFT22, MRPL12, COX6C, KLHDC7B, BDP1, CCSER2, FAT4, RPL35A, PIEZO2, SLC17A7, SYNM, ARHGAP6, RABGEF1, UQCC3, SLC30A5, TIGD3, CBX2, MAD2L1, OGFRL1, ISG20L2, CALCRL, ST14, ERRFI1, ADGRL2, RASL11B, EYS, ARHGAP42, HASPIN, CLIP1, IL13RA2, TMEM231, KLHL22, IRAK1, EXOSC5, SLC22A3, CYYR1, SDF2L1, TMEM158, CDON, COLEC12, CCNB2, STAT1, GBP5, MACROD1, ALDOA, ITGBL1, KCNMA1, SLC5A6, SPTBN1, PTTG1, SYVN1, TCEANC2, MRPS16, TRAF2, CPA3, DNALI1, CEP43, KRT81, RAB3B, LOC124901867, KL, PRKG1, SACK1F, ATP5MC1, ATP8A1, PDCD1, SCIN, UBXN10, MOCOS, RAPGEF5, TINCR, SLC18A2, PHLDA2, TFR2, SLC37A1, CALD1, SPARCL1, NSUN2, EIF5A, TMEM132A, KCNJ14, TRIB3, LOC124906255, SVIL, INPP4A, SPAG4, ADAMTS1, CBR3, PLEC, NALF2, RNF146, CFAP43, PBK, SMPD4, FREM2, DUOX1, MTFP1, MFSD12, MDM2, NQO1, RHOF, CCNB1, BIRC6, UFSP1, UBE2S, ADARB1, SUSD2, GREM1, SVEP1, BCAM, ATAD3B, LRFN4, NFKBIZ, KRT17, SFN, MYO9A, PRDM6, ARL5A, URI1, S1PR1, AKR1C1, HES2, EFCC1, CCDC39, TK1, SLC39A4, OVOL1, S100P, FANCA, KRT8, COA6, VPS26B, ZNF556, CTU1, GNB1L, PPP1R12B, FRY, NCCRP1, LOXL2, H2AX, EMCN, OSMR, KCNJ10, CFAP206, LOC124904396, GJB2, HPX, DEF8, RASSF9, SMCHD1, PLEKHA8, VWF, BUB1, CSNK2A1, TYRP1, SLC16A3, LIME1, XRCC2, NEK2, HMGA1, A1BG, FEN1, TMEM245, DYNC2H1, SPATA7, RPL17, NR2F6, CSKMT, CLDN18, FAM174C, CCP110, FBXO41, RARA, MOB1A, HSPA6, CRIM1, ACTG2, FOXF2, SLC26A6, FABP4, MAFK, MYH11, MAGI2, ZWINT, GPM6B, LIMA1, GPIHBP1, AHNAK, DAZAP2, SRMS, FAM86B1, PPDPF, AP3D1, IGSF9, SHROOM4, TNFRSF6B, MZB1, TAP2, ARPC2, COL14A1, RBM34, KDM6A, LPGAT1, CFAP53, TFAP2A, UCHL1, LOC124908048, CHD9NB, LOC124901001, CDH3, SAPCD2, GNAI2, BATF, RAB5IF, ARHGEF39, ERFE, UBASH3A, CNTNAP2, PSME1, H2BC11, DISP2, CHAC1, LTBP2, CRABP2, PREX2, LMNB2, MC1R, MYBL2, GNAQ, CSNK1A1, SLC37A4, ADIRF, LAG3, IRS1, TCHH, LYVE1, LRRK2, TMUB1, PEAK3, ACKR4, LOC124903061, GDF10, LHFPL2, SACK1A, TPX2, ARHGAP24, N4BP2L2, ITGA8, NME1, SS18L1, MICALL2, ZNF609, ZDHHC24, TPBGL, ZCCHC24, JAZF1, SPC25, DCN, EREG, LRCH2, ERG, EGLN3, ADGRL4, IFNG, RRM2, GLDC, GAPDH, ZNF704, MUSTN1, SF3B1, LYPD3, CXCL14, MAP6D1, CYP24A1, RTN4RL2, MMP9, CDA, FMO3, UTRN, RGN, SRXN1, ANOS1, IQANK1, DCAF4L1, ADGRF5, HIF1A, SYNPO2, LOC124901892, IFITM10, CTHRC1, VAC14, RND2, KIF4A, MTURN, EGR1, CNDP2, RIPK2, RPL39L, PRR11, SPMIP1, GRIN3A, ARCN1, KLF3, PCDH18, RHOV, PGM5, PSMB3, TUBA1C, FAM162B, FZD10, PTGES, YIF1A, NOP56, SLC39A11, TMEM160, AIG1, CELSR3, S100A2, IL6ST, CXCL11, PSMG3, ANGPTL4, C14orf132, CTSV, STARD9, HSPB6, SACK1H, KLHL30, KRTCAP3, MYCT1, LAGE3, PSMA4, COMTD1, SHE, MTUS1, TNS1, SPDYE15, MYCL, SIRT1, AOPEP, CD302, HPDL, LAMA2, IGHMBP2, RUMY3, PTPRB, ISG15, CDKN3, DKK1, FAXDC2, SMTNL1, SECISBP2L, ZBTB20, SLC2A10, UPK3BL2, ASF1B, IL9R, A2M, EPOP, TMT1A, GATA3, REEP6, PPP1R3G, TSPAN7, LMOD1, SAMHD1, TMEM220, OIP5, DSP, PAWR, LAMA1, GZMB, AMDHD1, CSRNP3, NPM3, CAPN15, TARBP2, PKP3, SEPTIN14, TMEM47, NDUFS8, DTYMK, IRF1, SIGLEC15, CCN3, HILPDA, CENPX, ALG1L2, CAVIN2, TAP1, RPS14, PIK3CA, DPYSL4, KCNK3, BOP1, PGAP4, PRPF38B, RPL13, CYP20A1, MSRB1, NMI, PDZD2, RNF123, SLC6A6, TMPRSS13, TFPI2, MMP12, HPGDS, FSCN1, HMCN1, KHDRBS1, MET, ANLN, PDXK, SPATS1, SLC7A5, MCEMP1, AGBL2, TDRD3, MAP9, LOC107984227, RNASEH2A, RPS19, SBSPON, MFAP4, ACTL10, GTSE1, MYH10, FAM227B, KRT7, TONSL, LOC124909487, RNF223, SCART1, MYRFL, BCAR3, PRSS12, TMEM214, PDF, AHCY, ABR, MTX1, MRPL21, CFAP45, EPPK1, NR2F1, STXBP2, SELENOP, WRNIP1, RPS6KA3, NUDT15, PRC1, FBXL16, FXYD5, TNXB, RPS10, UBE2D3, STC1, HLA-DQA2, SUPT6H, IGLON5, SULT2B1, KIF20A, SLCO4A1, GALNT5, TUBB3, GUCY1A2, AGMAT, IRAK3, CD7, NADK2, PRKAG1, SPAG5, FBXW10B, MARVELD3, WDR1, ADRB2, MEOX2, BUB1B, PLXNB3, ZBED8L, NKTR, GAA

Column: 12943_2024_2093_MOESM2_ESM.xlsx-Table_S14-From_node_Gene_symbol
Genes (22): NUBPL, AP2B1, PCNX1, LRRC8D, AFG1L, SLC22A25, SLC44A1, SNTG2, LNX2, OR1I1, FTO, BIRC6, OR2AT4, SEMA6A, PIK3R1, BMPR1A, GALNT1, GLCE, SIPA1L1, HUWE1, ADAM20, FBXL4

Column: 12943_2024_2093_MOESM2_ESM.xlsx-Table_S14-To_node_Gene_symbol
Genes (25): NUBPL, SIPA1L1, RNLS, HUWE1, FBXL4, EML4, PCNX1, AP2B1, ANXA4, GLCE, GALNT1, SEMA6A, ADAM20, SLC44A1, TBC1D22A, LNX2, SNTG2, LRRC8D, FTO, BMPR1A, PIK3R1, C2orf66, ANAPC10, MAGED1, AFG1L
